Paper: PMC5428900
Gene lists read by software from the paper's tables and supplementary files (Rummagene). Names were converted to human gene symbols, whatever the organism studied; row order is not kept.

Column: or-37-05-2633.nxml--Gene
Caption: 305 known genes found to be consistently upregulated or downregulated in the MT1G+ tumors (**Table II**)  List of all significantly differentially expressed genes in MT1G+ vs. MOCK HT-29 xenograftsGene symbolKCTD12ATMSSX2KRTAP17-1SCGB1A1WNT1CYB5RLTP53FABP1TNNT2BMP3PLVAPOSGIN1HOPXCDKAL1ZNF436CA2STMN3ADAM18FAM101BEDEM3RIPK4NOTCH4DLL1FCGR2BCNOT4OTOARPRMSLC52A3ZIK1PADI2ABL2BAHCC1CXCL8PIK3CGGGTLC1PABPC1LHES5KNDC1ZNF585BSFTPCZP2RAD21L1CHST7MGAT5PLAC8OR2C1C3ORF67TBX1C2CD4DVASH1LOXL2MS4A8ZNF407COX11BTNL8CDX2VSIG8PCDHB9DOK3TP63MS4A3TP73SOX2SMDT1SF3B3MUC5BZNF676TIMP3MTSS1C1SMUC6PRY2PABPC4GIT1FAM86B1APOC1TFF3ATOH1RDH16RFNGTHEGCAPN11SLC4A4AKR1B10MYCBPAPALPINCBP1LRRIQ3RBPJLZNF521SIM1TRPV6ADAMTS13ATXN7L1RHOFMED29FTCDBARHL2IPO11KLHL33KLF4PPP1R36FCN3TRMT61BSESN2NOTCH2NLITGA2CLEC12AMCOLN1ARAP3SYCE2NR0B2ZNF117LYNX1PROSER3PLCL2DAPK1RPS6KA5STHPDPK1HBS1LVIPR2DLL3IFT57CXORF56CNPCHRNGHECTD2SLC37A2APTXTP53AIP1NHSSLC11A1RBMXNOTCH3MPP4MUC5ACLOC280665NQO2RNF216EFCAB10FASLGADMFASEXD3CD8BPBOV1COL5A1MAT1AABCD1ESR1GABRA3LTAHSD17B3RUFY3HNF1AOR6C74SERPINB8IGF2HBA2CLDN5OR2M2HNF4ACALCATDRD6MTCP1DDX60LSERPINA3BCL2GATSL3BIRC3KCNMA1C17ORF78FRG2CINTS1TGM2MUC1WI2-2373I1.2HLA-CPTCH1CYP4V2KRT16P2PLCB4CXCL2GFRA3ARNTCROTE2F3LGALS7BAI3DMTNSHC1IL24B2MOR1M1HMOX1MUC2PRDM1NFATC4FOXJ1FGF2EPB41L1DUSP1EGFRDTX1SPTBN1CELZNF467MATN3LOXCAMKMTLGR5OAS2TMEM106ASLIT1MYLPFRHOHCEACAM6IFI16PPP1R18UBDMMP9MEG3TSPAN17FAM71F1DLL4MFNGSTK38LFOXJ2ETV7PI15OLR1PGGT1BNFATC1CASZ1KCNH8TMEM254FILIP1LEFCAB3CMTM2LMAN1LSNURFKLHL12TCL1ASKP2TNS1SLC28A1STRIP1HRH2PLSCR1EFCC1TNFAIP3BHLHB9GLP2RUBASH3BEGFKLHL32ARHGAP6ZNF503C10orf95SAMD9LZNF496BATF2DAOACELA3ALGALS12NEK1SALL4MAPK10OSBPL5MBD6C1QTNF8KMT2AKANK4MKS1NHLRC4HKDC1SAMD9TIFADNM3NPSR1TMEM158XAF1SLC2A3FAM105AKDM1BPCDH15CCDC113PEBP4CHEK2ZNF595TMCC2SLFNL1RTP4IFI6SLC23A1TCEAL7PCDH18NUDT10
Genes (11): CDKN1A KRT20 MT1G TFF3 AKR1B10 CA2 CDX2 ACTB CA1 ATOH1 MT2A

Column: or-37-05-2633.nxml--Unnamed_1
Genes (292): KCTD12 KLHL33 RFNG SLFNL1 DAPK1 DMTN FRG2C LRRIQ3 MPP4 MED29 MTCP1 PCDHB9 ITGA2 MKS1 SLC2A3 PGGT1B SAMD9 SALL4 BATF2 LGALS7 C1QTNF8 HLA-C STMN3 ADM PLVAP TP73 ESR1 FASLG TDRD6 HNF4A INTS1 TFF3 TNS1 NFATC1 ABL2 MUC1 MTSS1 PPP1R36 CELA3A RPS6KA5 TRPV6 MUC2 LYNX1 DLL4 BARHL2 COL5A1 C2CD4D ZNF436 OAS2 FOXJ2 ARHGAP6 LGR5 PIK3CG DUSP1 GABRA3 UBD PADI2 SLC52A3 ATM FABP1 PABPC1L FGF2 SLC23A1 BMP3 PABPC4 GLP2R NHLRC4 OTOA BAHCC1 FCGR2B TGM2 SKP2 ARAP3 SNURF ADAM18 VASH1 RDH16 RFLNB GIT1 UBASH3B OR2C1 ZNF117 DLL1 APOC1 LMAN1L PROSER3 SPTBN1 OTULINL STK38L ETV7 ZNF407 COX11 PLAC8 CROT TMEM254 VSIG8 MYCBPAP PBOV1 ZNF503 PPP1R18 HKDC1 ATOH1 CLEC12A DNM3 KLHL32 RBMX TCL1A PDPK1 MAT1A CEL CASZ1 RAD21L1 ABCD1 C1S PEBP4 RHOF CHEK2 NUDT10 TIMP3 STRIP1 MBD6 SHC1 MS4A3 CFAP263 FTCD EGFR CEACAM6 NCBP1 HECTD2 APTX CHRNG HBS1L PLCL2 ZNF467 ADAMTS13 TSPAN17 FILIP1L NOTCH3 SOX2 CNP MAPK10 ALPI PLCB4 TMCC2 ATXN7L1 RNF216 TCEAL7 DLL3 CAPN11 DDX60L PLSCR1 PI15 NQO2 PRDM1 RHOH IGF2 C10orf95 SLC4A4 DOK3 RTP4 TBX1 EFCC1 MS4A8 B2M FOXJ1 NPSR1 SCGB1A1 MUC5AC SFTPC TP53 CLDN5 RUFY3 OR1M1 ZNF595 OR2M2 LGALS12 NFATC4 SMDT1 EDEM3 MUC5B SLIT1 RBPJL NEK1 GGTLC1 CXCL2 CAMKMT VIPR2 MATN3 MCOLN1 IFT57 KLF4 SLC37A2 OR6C74 RIPK4 BTNL8 GFRA3 EGF GARIN1B ARNT CXCL8 SF3B3 RPRM CA2 CYP4V2 PRY2 GPRASP3 MYL11 HMOX1 SLC28A1 HSD17B3 CYB5R5 KNDC1 KDM1B HES5 OLR1 SPMAP2 EFCAB3 TIFA LOXL2 CDKAL1 SESN2 CD8B SLC11A1 BCL2 KCNMA1 TNFAIP3 PCDH18 MGAT5 IL24 TNNT2 NR0B2 WNT1 ZNF585B TP53AIP1 NHS EFCAB10 DTX1 IPO11 ZNF521 ZNF676 OSBPL5 HNF1A TMEM158 NOTCH4 MMP9 KLHL12 SYCE2 FAS HOPX CNOT4 EPB41L1 SAMD9L HRH2 KANK4 MFNG SSX2 HBA2 FCN3 BIRC3 EXD3 LTA ADGRB3 FAM86B1 LOX CDX2 IFI16 ZIK1 STH SERPINB8 KRTAP17-1 TRMT61B KCNH8 CALCA CASTOR1 SERPINA3 CHST7 TMEM106A MUC6 TP63 XAF1 IFI6 KMT2A AKR1B10 PTCH1 OSGIN1 SIM1 PCDH15 ZNF496 CMTM2 ZP2 DAOA E2F3
